Paper: PMC3307991
Gene lists read by software from the paper's tables and supplementary files (Rummagene). Names were converted to human gene symbols, whatever the organism studied; row order is not kept.

Column: 109_2011_Article_831.nxml--Symbol
Caption: on those kinases that exhibited changes at both the mRNA and protein levels. Of **2**  PKs exhibiting concordant changes in expression at the transcriptional and protein levels during CRC progressionAD/NCCABC1EPHB2EPHB3EPHB4SRPK1SRPK2VRK1VRK2VRK3CAMK2DGUCY2CPRKCDRPS6KA1TAOK3STK24PDGFRBBAZ1BPRKACBFRKMST4
Genes (20): BAZ1B, FRK, SRPK1, SRPK2, GUCY2C, PRKACB, STK26, TAOK3, STK24, VRK3, RPS6KA1, PRKCD, VRK2, VRK1, EPHB3, COQ8A, EPHB4, PDGFRB, EPHB2, CAMK2D

Column: 109_2011_831_MOESM2_ESM.xls-Table_S2-Unnamed_1
Caption: patients and the histopathological characteristics of the analyzed tissue samples are presented in Table S**1**  (XLS 613 kb)
Genes (24): GAPDH, EPHB3, ACTB, RPLP0, SRPK1, UBC, GUCY2C, CAMK2D, VRK1, STK24, SRPK2, EPHB2, STK26, EPHB4, RPS6KA1, PRKACB, BAZ1B, PDGFRB, VRK2, VRK3, PRKCD, FRK, TAOK3, COQ8A

Column: 109_2011_831_MOESM2_ESM.xls-Table_S4-Comparative_kinome_analysis_to_identify_putative_colon_tumor_biomarkers
Caption: patients and the histopathological characteristics of the analyzed tissue samples are presented in Table S**1**  (XLS 613 kb)
Genes (404): TBK1, PBK, SGK3, MAPK12, NUAK1, PHKA2, BCR, ACVR2A, BMP2K, AURKA, RPS6KA1, CNTLN, CDK5, FASTKD2, SYK, RPS6KB2, OBSCN, TAOK1, MARK4, TLK2, DCLK2, RYK, RIPK4, CDK19, EIF2AK4, MATK, EIF2AK2, CKS2, CLK1, TESK2, ULK1, CSNK1A1, WEE1, TRPM6, PKN1, PKN2, MAST4, ADCK1, ATR, PHKB, STK17B, ACVR1, SRPK1, PDK2, WNK4, CDK12, BTK, FLT1, CASK, UHMK1, TP53RK, CDK16, CLK2, BCKDK, SIK2, IKBKB, TEK, AXL, TNK1, PRKAB2, EPHA3, SRC, TESK1, RIOK3, FASTKD4, EPHB3, CDK7, MAP2K3, MAP3K4, BUB1, SCYL1, NPR1, CDK17, NUAK2, CLK4, ACVR1B, CDC42BPA, NEK3, ULK4, FGFR1, TRIO, DYRK4, LCK, MET, PRKCZ, AKT2, RIPK3, PRKD2, MLKL, HIPK2, MAP3K2, MAST3, YES1, ARAF, FGFR2, MAP2K7, CSK, MYLK3, FASTKD3, CERT1, MAPK7, JAK2, VRK2, TNK2, MAPKAPK3, BAZ1B, STRADB, CDK6, PTK2, PEAK1, VRK1, EPHA1, RPS6KA5, SMG1, STK25, BRAF, EIF2AK1, FRK, ACVR2B, CSF1R, SPEG, PRKAG1, PLK2, CSNK2A1, HCK, DDR2, CDK9, MAP3K1, FGFR4, PXK, PIM1, SRPK2, TAF1, PRKAR2B, RPS6KA4, HSPB8, LIMK2, MAP4K5, MAP3K15, PAK4, PDIK1L, MAP4K1, KIT, SLK, PRP4K, WNK1, EGFR, JAK1, GRK3, PTK6, LYN, ULK3, PRKAG2, MAP2K2, GSK3B, GTF2H1, BRSK1, SGK1, RPS6KA3, ADCK5, PRKCB, DYRK3, EIF2AK3, CKS1B, RPS6KA2, GAK, NLK, DAPK1, PRKACA, STK10, PSKH1, IRAK2, PDK1, PAK6, MAPK6, PRKCD, STK38L, CIT, MKNK2, NEK7, MAST2, FASTKD1, OXSR1, NPR2, DAPK3, TIE1, STK24, MAPKAPK2, PRKG2, VRK3, STK17A, STK3, CLK3, ACVRL1, STK35, PRKAR2A, MERTK, FYN, MASTL, TYK2, PLK4, CSNK1G3, NEK2, AAK1, MAPK9, PRKAA1, MAP3K13, IGF1R, MAP3K7, RAF1, KDR, CSNK1G2, LRRK1, PTK7, GTF2F1, PDGFRB, PRKCH, AKT1, TRIB3, CAMK1D, TNIK, MAP3K3, CDK8, EEF2K, TGFBR1, PAN3, GRK5, MAP3K8, CHEK1, PIM3, CAMK2D, ERN2, ULK2, MST1R, PAK1, SCYL2, NEK4, NRBP2, MARK2, COQ8A, BRD2, CDK18, PDGFRA, CSNK2A2, DDR1, PINK1, PRKAB1, ILK, CDC7, TYRO3, CAMKK2, MAP2K5, STK16, PRKACB, CPNE3, ERBB2, KALRN, WHR1, FASTKD5, MAP2K6, CDK11B, CSNK1D, HIPK1, MAPK3, RIOK2, NRBP1, RIPK1, STYK1, STK39, MAP2K4, MAPK1, DSTYK, ROR2, MAPKAPK5, MYLK, ABL1, CDK10, PDPK1, TRPM7, GRK6, BUB1B, STK4, CSNK1E, GRK2, HIPK3, MAP4K4, KSR1, LATS1, STRADA, INSR, PHKA1, CDK3, DYRK2, NTRK2, EPHA2, PRKD3, MTOR, LMTK1, MAP3K5, PDK3, CDK20, PAK2, PRKCA, MAP3K11, WNK2, ABL2, IKBKE, RNASEL, CDK13, PRKCE, CHUK, AURKB, SGK2, PRKAR1A, ERBB3, MARK3, CAMK1, NEK1, MKNK1, CDK4, NEK9, EPHB4, EPHB1, CILK1, PIM2, CDK2, TRIB1, MAP3K12, BMPR2, TGFBR2, PRKAR1B, MAPK8, MAP4K3, GSK3A, TAOK3, FASTK, CDK11A, PLK1, EPHA4, TTBK2, LATS2, TTK, FGR, MAP2K1, PRKX, CDC42BPB, CSNK2B, NEK6, CDKL1, BMX, STK26, DYRK1A, RPS6KB1, GUCY2C, MAPK13, PRKCQ, STK11, AKT3, IRAK1, CDK5R1, STK40, ALPK1, MAP3K20, PIK3R4, ATM, FGFR3, PHKG2, EPHB2, JAK3, CDKL5, PRKDC, ROCK1, PRKCI, BMPR1A, STK38, LMTK2, DAPK2, SNRK, CHEK2, ITK, CDK14, MELK, ACVR1C, MAP3K9, ROCK2, HUNK, EPHA10, CAMK2G, TTN, CSNK1G1, SCYL3, MAPK14, RIPK2, PKN3, IRAK4, PKMYT1, TRIB2, TLK1, NEK11, PDK4, RPS6KC1, RIOK1, PTK2B, MINK1

Column: 109_2011_831_MOESM2_ESM.xls-Table_S5-Comparative_kinome_analysis_to_identify_putative_colon_tumor_biomarkers
Caption: patients and the histopathological characteristics of the analyzed tissue samples are presented in Table S**1**  (XLS 613 kb)
Genes (243): PRKCA, GRK3, MAP2K5, CASK, TRIB3, MKNK2, CSNK1E, HUNK, BUB1, ULK3, WNK4, CLK4, STRADB, IKBKB, BRSK1, RNASEL, PBK, TESK2, PLK4, FASTKD4, HSPB8, AURKB, NEK2, CSF1R, CDKL5, PAK1, PRKCZ, MAPK8, CDK7, PKN2, PRKDC, PDK4, MARK2, KIT, FGFR3, RYK, ACVR2B, PRKX, TGFBR1, GUCY2C, FASTKD2, KALRN, PINK1, STK26, MAP4K4, BUB1B, MAP3K2, STK4, PRKCD, SLK, VRK1, MAST3, EPHB1, PDGFRB, TNIK, YES1, RIOK1, STYK1, BMX, LIMK2, CKS1B, BCR, AURKA, SGK3, CDC42BPA, SCYL1, BRAF, BRD2, NEK6, PDK1, ACVR1C, STK10, ACVR2A, BMPR2, CHEK2, CDK8, PTK2, PRKAG1, CHEK1, MAP2K1, GAK, LYN, RIOK3, PIM1, EPHB2, PRKD3, PRKACB, PTK2B, MST1R, SGK2, STK17A, RPS6KC1, SNRK, PRKG2, RIOK2, MAP3K11, ERN2, FGFR2, PDIK1L, PRP4K, MAP2K3, TAOK1, PEAK1, PLK1, TGFBR2, DAPK1, NUAK1, RIPK1, MLKL, PDPK1, STK24, MERTK, GRK2, BAZ1B, NUAK2, EPHA4, WEE1, CDK6, ADCK1, CDK2, SRPK1, FASTKD3, SGK1, UHMK1, AAK1, EEF2K, FGFR4, AXL, MAPKAPK5, CSNK1G3, EGFR, TTBK2, CDK5, CAMK1D, MAPKAPK3, PTK7, PRKAR2A, EIF2AK1, CLK2, CDK5R1, PRKAG2, WNK2, MINK1, MAST4, EIF2AK4, SCYL2, TRIO, RPS6KA2, GTF2H1, VRK3, CDK19, GRK6, MASTL, VRK2, PRKAB1, PAK6, EPHA2, TRPM6, CDK18, FASTKD1, KSR1, CDK4, ERBB3, CKS2, PRKD2, RIPK3, NEK3, CDK10, CAMK1, RPS6KA5, COQ8A, JAK3, MAP3K20, MAPK6, IRAK1, MAP4K3, HCK, LCK, MAP3K12, MAST2, LMTK2, MELK, CIT, PHKA1, TRIB2, CDC7, EPHA10, EPHB4, STK17B, PRKCQ, RPS6KB2, PKMYT1, CERT1, DDR2, EPHA3, TP53RK, ERBB2, DYRK2, TAOK3, PIM2, BMP2K, ACVR1B, ACVR1, ATR, PRKAR2B, PTK6, NEK4, DYRK4, MAP3K8, RIPK2, DSTYK, INSR, CLK1, EPHB3, DYRK1A, PDK3, CDKL1, TTK, ATM, SRPK2, FRK, RPS6KA1, NTRK2, ACVRL1, PKN1, NEK11, CAMK2D, AKT3, CSNK2A2, PAN3, ABL1, DAPK2, PRKAR1A, PRKACA, PIM3, STK38L, MET, MAPK3, MAP3K4, GRK5, MYLK, CHUK, MAP3K5

Column: 109_2011_831_MOESM2_ESM.xls-Table_S9-Comparative_kinome_analysis_to_identify_putative_colon_tumor_biomarkers
Caption: patients and the histopathological characteristics of the analyzed tissue samples are presented in Table S**1**  (XLS 613 kb)
Genes (49): CAMK2D, HGD, MSRB1, VRK1, TP53, IFT122, FRK, SESN2, CWC15, PARP4, BAZ1B, AS3MT, TAOK3, EPHB2, SRPK1, LAD1, ZNF175, ORM2, EPHB4, IL17RD, EPHB3, ZNF675, SHISA5, PDGFRB, VRK3, SH3BGRL2, SLC38A1, HNF4A, STK26, GUCY2C, TMEM43, ECD, EPHA6, PRKCD, COQ8A, GLIPR1, FASTKD2, TPRKB, BCL2L1, SRPK2, EPB41L4B, RPS6KA1, PRKACB, STK24, ELMOD3, EPHA10, NR3C1, VRK2, EPHA5
